Paper: PMC8206655
Gene lists read by software from the paper's tables and supplementary files (Rummagene). Names were converted to human gene symbols, whatever the organism studied; row order is not kept.

Column: PMIC-21-2000278.nxml--Gene; PMIC-21-2000278.nxml--Proteins
Genes (43): AHSG HRG APOA1 CRP RBP4 SELENOP IGFALS PI16 SERPINA4 SERPINA1 F9 PIK3C2B APOM ITIH4 BNC2 TKT APOA4 ALB TTR PRG4 F10 APOC1 PON1 ALDOA GC SERPINA3 SERPING1 TF LBP L1TD1 APOA2 A2M MAN1A1 SAA2 LEFTY2 SAA1 ITIH2 KNG1 PF4 HGFAC AGT MAN1C1 HSP90AA1

Column: PMIC-21-2000278-s001.docx-2-Proteins
Genes (10): CRP TTR APOC1 KNG1 PF4 BNC2 APOA2 SERPINA4 LBP RBP4

Column: PMIC-21-2000278-s002.xlsx-Table_S3-Unnamed_1
Genes (332): ADIPOQ PRAP1 YWHAZ C5 JCHAIN H4C1 FGA UGP2 CFI SERPINA7 F13A1 GSR SPP2 BLVRB LCP1 ADARB1 SERPINA5 ENO1 CD44 ATRN STAB1 KRT10 APOF ICAM1 KRT2 MASP2 TKT PGLYRP2 VWF HLA-A CST3 PIK3C2B PLS3 CLU ITIH3 PRG4 APOC3 TPM4 C4BPA ALDOB PI16 MMP9 HABP2 IGFALS PCSK9 MGP PRSS1 PZP FN1 HSPG2 SCAF1 F10 KRT9 GSTO1 TNXB FHAD1 B2M AHSG SERPINF1 MB VTN HPR LDHB LPA ERVFC1 ITIH2 ORM1 APOL1 PLXDC2 ICAM2 CD5L CFH C8G ANPEP CD14 LTF CDH13 A1BG CASP14 PEPD SERPINA10 ALDOA AMOT TMSB4X FAH ENPP2 CFD GP1BA APOD PROS1 MASP1 GAPDH MST1 GSN SELENBP1 KNG1 BHMT ICOSLG GPX3 GLIPR2 C4BPB TGOLN2 PKM CFHR2 SAA1 C1QA HBG1 IGFBP6 FCN3 PPBP CETP ACTA2 CA1 TIGD7 PROZ C9 PTGDS ACTB SELENOP S100A9 SERPINA4 C1S ANGPTL3 C4B C8A FCGR3B PIGR GGH IL1RAP HSPA6 CFP LRG1 THBS4 KRT14 HBG2 C2 LRTM3 TFRC GRXCR2 S100A6 TEC CA2 F11 TSKU TAGLN2 FETUB GPLD1 SELL OAF HP A2M CLIP2 CFAP44 VCL HERC6 TTLL1 L1TD1 UMOD IDH3A SERPINC1 HSP90B1 ITIH4 TNFRSF1A CFL1 PON1 KLKB1 MMRN1 APOA4 RDX CNDP1 GC WFDC3 COMP CPN2 AFM TPI1 SPTBN4 APOC1 MBL2 CTSD LCAT SERPIND1 SERPINF2 ITIH1 APOA1 CTNNB1 F5 KRT1 PSMA3 CP APOE LOC102724971 PLA2G7 HBD APOH AMBP C7 CPB2 SERPINA1 S100P TSPAN14 FLNA PLTP RBP4 PPIA F12 INPP5D PSMA1 PF4 HRG APOB BTD ACTN1 CHL1 PCYOX1 APMAP APOC4 C8B TGFBI IGFBP3 SPARCL1 PDE4DIP MCAM KRT5 ORM2 SERPINA6 CRTAC1 LBP DLG2 SAA2-SAA4 ECM1 HSPA8 CFHR3 C3 AGT LYZ CDH5 PSMA5 FGB IGFBP2 HYOU1 PVR IGLL5 FAP HBA1 MSN BNC2 CUL1 C1QC FCGBP CAT SERPINA11 FGG PRDX2 TTR C4A HPX F9 SHBG F13B TALDO1 MFAP4 IGLL1 HSPA5 DBH F2 MPO FBXW9 QSOX1 FGL1 SERPING1 HSP90AA1 VCAM1 APOA2 CHI3L1 SPP1 MMP2 PF4V1 C1R ACTBL2 LAMB1 LUM FCN2 APOM HBA2 ERN1 F7 C1QB CA6 FCGR3A HBB ALB CLEC3B APCS KRT6B KRT6A INHBC TIMP1 FOXC2 MAN1C1 C1RL ACTA1 CTSG EIF5A WRAP73 HGFAC RCN1 LGALS3BP PROC WASF1 SERPINA3 S100A8 OLFM1 CRP SAA2 FBLN1 PLG VASN CFHR1 PROCR CTBS RPS6KA3 C6 MAN1A1 SPATA22 KRT4 THBS1 PFN1 TF BCHE CPN1 AZGP1
